Paper: PMC10887007
Gene lists read by software from the paper's tables and supplementary files (Rummagene). Names were converted to human gene symbols, whatever the organism studied; row order is not kept.

Column: cancers-16-00801.nxml-Table_2-Genetic_Aberrations
Genes (10): ARID1A BAP1 BRAF KRAS MET PIK3CA PTEN RNF43 SMAD4 TP53
